Paper: PMC4016303
Source: Rummagene, which extracts columns of genes from supplementary tables. Genes are given as human symbols even where the study used another organism, and not in the table's order.

Column: 1471-2407-13-484-S3.docx-0-Gene
Caption: two likely deleterious missense variants were identified in these 142 patients: RAD51B c.452 + **3**  Additional file 3: Table S3All variants and polymorphisms detected in this study  Click here for file
Genes (5): XRCC3, RAD51B, XRCC2, RAD51D, RAD51C
